Paper: PMC6051160
Gene lists read by software from the paper's tables and supplementary files (Rummagene). Names were converted to human gene symbols, whatever the organism studied; row order is not kept.

Column: CAM4-7-3363-s013.docx-0-Gene_symbol
Caption: of patients with HCC after hepatectomy. The detailed clinicopathological features are described in Table **S1**  Click here for additional data file
Genes (18): ATXN3, CBL, COPS5, DCUN1D1, DCUN1D2, DCUN1D3, FBXO11, MDM2, NAE1, RBX1, RNF7, SENP8, UBA3, UBE2F, UBE2M, UCHL1, UCHL3, USP21
